Paper: PMC3907298
Source: Rummagene, which extracts columns of genes from supplementary tables. Genes are given as human symbols even where the study used another organism, and not in the table's order.

Column: pgen.1004116.s007.pdf-0-Gene
Caption: ACTIN2 gene was used as internal control. Gene-specific primers for qRT-PCR are listed in **Table S4**  Primers for qRT-PCR.(PDF)  Click here for additional data file
Genes (7): ATG10, BECN1, STUB1, ATG7, SLC7A3, ATG5, NBR1
